Gene lists read by software from the paper's tables and supplementary files (Rummagene). Names were converted to human gene symbols, whatever the organism studied; row order is not kept.

Genes (289): AARS1, ACTN4, ADAR, AHNAK, AIMP1, AIMP2, AKR1B10, ALDH1A1, ALDOA, ANP32A, ANP32B, ANP32E, AP3B1, AP3D1, ATP5F1A, ATP5F1B, C1QBP, CALR, CAPRIN1, CCT3, CCT6A, CCT7, CCT8, CLTC, COPA, COPB1, COPG1, CPSF1, CSDE1, CSTB, CTR9, DARS1, DDB1, DDX21, DDX23, DDX5, DDX6, DHX15, DHX30, DHX36, DHX9, DYNC1H1, EEF1D, EEF1G, EEF2, EFTUD2, EIF2AK2, EIF3A, EIF3B, EIF3D, EIF3E, EIF3F, EIF3G, EIF3I, EIF3K, EIF3L, EIF3M, EIF5B, EIF6, ENO1, EPB41L2, EPRS1, ERH, FABP5, FASN, FAU, FBL, FLNA, FLNB, FLNC, G3BP1, G3BP2, GANAB, GAPDH, GPI, GSTP1, H1-1, H4C1, HDGFL2, HDLBP, HNRNPA0, HNRNPA2B1, HNRNPA3, HNRNPAB, HNRNPD, HNRNPDL, HNRNPK, HNRNPL, HNRNPU, HNRNPUL1, HSD17B10, HSP90AA1, HSP90AB1, HSP90B1, HSPA5, HSPA8, HSPA9, HSPD1, HSPE1, HUWE1, IARS1, IGF2BP1, IGF2BP2, IGF2BP3, ILF2, ILF3, IQGAP1, KARS1, KATNAL2, KPNA2, KPNA4, KRT1, KRT10, KRT18, KRT2, KRT8, KRT9, LARP1, LARS1, LDHA, LGALS1, LIN28B, LMNA, LSM6, MATR3, MCM4, MIF, MRPL53, MRPL54, MRPL55, MYBBP1A, MYH9, MYL6, NAA38, NACA, NAP1L1, NARS2, NCBP1, NES, NOLC1, NOP56, NPM1, NQO1, NSUN2, NUCLEOLIN, OLA1, P4HB, PA2G4, PABPN1, PDIA3, PDIA4, PFN1, PFN2, PHF5A, PKM, PM20D2, POLR2A, PPIA, PPM1G, PPP6R3, PRDX1, PRDX2, PRPF19, PRPF4, PRPF8, PSMB2, PSMD2, PTBP1, PTRH2, RACK1, RARS1, RBM3, RO60, RPL11, RPL13, RPL14, RPL18, RPL22, RPL23A, RPL24, RPL27A, RPL3, RPL30, RPL31, RPL38, RPL4, RPL5, RPL7, RPL7A, RPL8, RPL9, RPLP2, RPS10, RPS12, RPS13, RPS14, RPS15A, RPS16, RPS18, RPS19, RPS2, RPS20, RPS21, RPS25, RPS27, RPS27L, RPS28, RPS29, RPS3, RPS3A, RPS5, RPS6, RPS7, RPS8, RPS9, RPSA, RTCA, RUVBL1, SART3, SERBP1, SET, SF3B2, SF3B3, SFPQ, SLC25A3, SLC25A5, SLIRP, SND1, SNRNP200, SNRNP70, SNRPA, SNRPA1, SNRPB2, SNRPD1, SNRPD2, SNRPD3, SNRPE, SNRPF, SNRPG, SNU13, SPTAN1, SPTBN1, SRP14, SRP19, SRP54, SRP68, SRP72, SRP9, SRPK2, SRRM2, SRSF1, SRSF2, SRSF3, SRSF5, SRSF6, SRSF7, SSB, SSRP1, STAU1, STRAP, STRBP, SUB1, SUPT16H, SUPT4H1, SUPT5H, SURF2, SYNCRIP, TCOF1, TLN1, TOP1, TOP2B, TPI1, TPR, TRNT1, TUBB, TUFM, TXN, U2AF2, UGDH, USP10, VARS1, VCP, VIL1, XRCC5, XRCC6, YBX1, ZC3HAV1, ZFR, ZNF622
Column: supp_064006.117_Supplemental_Table_S1.xlsx-Compiled_DENV1_and_3-Gene_names
Caption: Supplemental Material

Genes (1322): AARS1, ABCD3, ABCE1, ABCF1, ABRACL, ACAA1, ACACA, ACAT1, ACAT2, ACIN1, ACLY, ACO2, ACOT13, ACP1, ACSL4, ACTB, ACTBL2, ACTG1, ACTN1, ACTN4, ACTR1A, ACTR3, ADAR, ADD1, ADH5, ADI1, ADSS2, AHCY, AHNAK, AHSA1, AIFM1, AIMP1, AIMP2, AIP, AKAP8, AKR1B1, AKR1B10, AKR1C1, AKR1C2, ALB, ALDH18A1, ALDH1A1, ALDH2, ALDH3A2, ALDOA, ALDOC, ALYREF, ANAPC4, ANKFY1, ANKRD28, ANP32A, ANP32B, ANP32E, ANXA1, ANXA3, ANXA5, AP1B1, AP1G1, AP2B1, AP2S1, AP3B1, AP3D1, AP3M1, AP3S1, APEH, APEX1, API5, APMAP, APOB, APRT, ARCN1, ARF4, ARF5, ARHGAP5, ARHGDIA, ARL1, ARPC1B, ARPC2, ARPC3, ARPC5L, ASCC2, ASCC3, ASNS, ASPH, ATAD3B, ATIC, ATL3, ATP1A1, ATP2A2, ATP5F1A, ATP5F1B, ATP5F1C, ATP5F1D, ATP5ME, ATP5MG, ATP5MK, ATP5PB, ATP5PD, ATP5PO, ATP6V1A, BAG2, BANF1, BCAT1, BCCIP, BID, BIRC6, BLVRA, BLVRB, BPNT1, BRD4, BSG, BTF3, BUB3, BYSL, BZW1, C1QBP, C9orf43, CA2, CAB39, CACYBP, CAD, CALR, CALU, CAND1, CANX, CAP1, CAPN1, CAPNS1, CAPRIN1, CAPZA1, CAPZA2, CAPZB, CARHSP1, CARS1, CBR1, CCAR2, CCDC124, CCDC47, CCNL1, CCS, CCT2, CCT3, CCT4, CCT5, CCT6A, CCT7, CCT8, CDC37, CDC42, CDC5L, CDC73, CDK1, CDV3, CERS6, CFL1, CFL2, CHCHD1, CHD1, CHD4, CHLSN, CHMP4B, CIRBP, CISD2, CKAP4, CKB, CLIC1, CLIC4, CLIP1, CLTC, CMPK1, CMSS1, CNBP, CNN2, CNN3, CNOT1, COA3, COIL, COLGALT1, COMMD3, COMT, COPA, COPB1, COPB2, COPE, COPG1, COPS2, COPS3, COPS4, COPS5, COPS6, COPS7A, COPS7B, COPS8, COPZ1, CORO1B, CORO1C, COX4I1, COX5A, COX6B1, COXFA4, CPD, CPNE1, CPOX, CPSF1, CPSF2, CPSF6, CPSF7, CRKL, CROCC, CRYZ, CS, CSDE1, CSE1L, CSNK2A2, CSTB, CTCF, CTNNA1, CTNNB1, CTPS1, CTPS2, CTR9, CTSA, CTSB, CTSC, CTSD, CTTN, CUL1, CUTA, CWC22, CYB5A, CYB5B, CYB5R3, CYC1, CYCS, CYFIP1, CYP51A1, DAD1, DAP3, DARS1, DAZAP1, DBI, DBN1, DCAF1, DCTN2, DDB1, DDOST, DDRGK1, DDX1, DDX17, DDX18, DDX21, DDX23, DDX47, DDX5, DDX6, DEK, DHCR7, DHX15, DHX30, DHX36, DHX9, DIAPH1, DICER1, DKC1, DLAT, DLD, DLST, DNAJA1, DNAJA2, DNAJA3, DNAJB1, DNAJC13, DNM1L, DNM2, DNMT1, DPP3, DPYSL2, DR1, DRAP1, DRG1, DSTN, DUT, DYNC1H1, DYNC1I2, DYNC1LI1, DYNLT1, EBP, ECH1, ECHS1, EDC3, EDC4, EDF1, EEA1, EEF1B2, EEF1D, EEF1G, EEF2, EFTUD2, EGFR, EIF1, EIF2A, EIF2AK2, EIF2B1, EIF2B2, EIF2S1, EIF2S2, EIF3A, EIF3B, EIF3D, EIF3E, EIF3F, EIF3G, EIF3I, EIF3J, EIF3K, EIF3L, EIF3M, EIF4A1, EIF4A2, EIF4A3, EIF4B, EIF4G1, EIF4G2, EIF4H, EIF5, EIF5B, EIF6, ELAC2, ELAVL1, ELOB, ELOC, ELP1, ELP3, EMC1, ENO1, EPB41, EPB41L2, EPRS1, ERH, ERI1, ERLIN2, ERO1A, ERP29, ESD, ESF1, ESYT1, ETF1, ETFA, ETFB, EXOSC1, EXOSC10, EXOSC2, EXOSC4, EXOSC7, EXOSC8, EZR, FABP1, FABP3, FABP5, FAM162A, FARSA, FARSB, FASN, FAU, FBL, FBXO2, FBXO22, FDPS, FEN1, FH, FIS1, FKBP11, FKBP3, FKBP4, FLII, FLNA, FLNB, FLNC, FN1, FNTA, FRMPD4, FTH1, FTL, FTSJ1, FXR1, G3BP1, G3BP2, G6PD, GAK, GANAB, GAPDH, GAR1, GART, GATB, GATC, GCLC, GCLM, GCN1, GDI2, GEMIN4, GEMIN5, GFPT1, GGH, GID8, GLG1, GLO1, GLRX3, GMFB, GMPS, GNL1, GOLGA4, GOLGB1, GOT1, GOT2, GPI, GPS1, GRB2, GRHPR, GRSF1, GRWD1, GSR, GSS, GSTM2, GSTM3, GSTO1, GSTP1, GTF2F2, GTF2I, GTF3C3, GYG1, H1-1, H1-5, H4C1, HACD3, HADHA, HADHB, HARS1, HARS2, HBS1L, HDAC2, HDAC6, HDGF, HDGFL2, HDLBP, HEATR5A, HGD, HIBADH, HIGD1A, HINT1, HINT2, HLTF, HMGA1, HMGA2, HMGB1, HMGB2, HMGCS1, HNRNPA0, HNRNPA2B1, HNRNPA3, HNRNPAB, HNRNPD, HNRNPDL, HNRNPH1, HNRNPH3, HNRNPK, HNRNPL, HNRNPM, HNRNPU, HNRNPUL1, HPRT1, HSD17B10, HSD17B11, HSD17B12, HSD17B4, HSP90AA1, HSP90AB1, HSP90B1, HSPA4, HSPA5, HSPA8, HSPA9, HSPB1, HSPD1, HSPE1, HSPH1, HTATIP2, HTATSF1, HUWE1, HYOU1, IARS1, IARS2, IDE, IDH1, IDH2, IDI1, IFT25, IGF2BP1, IGF2BP2, IGF2BP3, IGF2R, ILF2, ILF3, IMMT, IMP3, IMPDH1, IMPDH2, IPO4, IPO5, IPO7, IPO9, IQGAP1, IQGAP2, ISG15, ITGB1, ITGB5, IWS1, JAGN1, JMJD6, JUP, KARS1, KDELR2, KDM1A, KHDRBS1, KHSRP, KIF5B, KPNA1, KPNA2, KPNA3, KPNA4, KPNB1, KRT1, KRT10, KRT12, KRT14, KRT16, KRT18, KRT19, KRT2, KRT5, KRT6B, KRT8, KRT9, KTN1, LACTB2, LAMB1, LAMP1, LAMP2, LAP3, LARP1, LARP7, LARS1, LASP1, LDHA, LDHB, LEO1, LGALS1, LIN28B, LMAN1, LMNA, LMNB1, LONP1, LRP1, LRPPRC, LRRC47, LRRC59, LRRFIP1, LSM1, LSM2, LSM3, LSM4, LSM6, LTV1, LUC7L2, LUC7L3, LYAR, MACF1, MAGEB1, MAGEB2, MAGED2, MAN2A1, MANF, MAP1A, MAP1B, MAP4, MAPK1, MAPRE1, MARCKS, MAT2A, MATR3, MCM2, MCM3, MCM4, MCM5, MCM6, MCM7, MCTS1, MDH1, MDH2, MDN1, ME1, MEPCE, MGST1, MICU1, MIF, MIX23, MMS19, MOV10, MPST, MRPL10, MRPL11, MRPL13, MRPL14, MRPL15, MRPL17, MRPL18, MRPL19, MRPL20, MRPL21, MRPL22, MRPL23, MRPL27, MRPL28, MRPL3, MRPL32, MRPL34, MRPL37, MRPL38, MRPL39, MRPL40, MRPL41, MRPL43, MRPL44, MRPL46, MRPL47, MRPL48, MRPL49, MRPL53, MRPL55, MRPS10, MRPS11, MRPS14, MRPS16, MRPS17, MRPS18A, MRPS2, MRPS22, MRPS23, MRPS25, MRPS27, MRPS28, MRPS31, MRPS33, MRPS34, MRPS35, MRPS6, MRTO4, MSH6, MSMO1, MSN, MTA2, MTAP, MTCH2, MTHFD1, MTPN, MTREX, MTTP, MYBBP1A, MYDGF, MYH10, MYH14, MYH9, MYL6, MYO18A, NAA15, NAA38, NAA50, NACA, NAF1, NAMPT, NAP1L1, NAP1L4, NARS1, NARS2, NASP, NAXE, NBAS, NCAPD2, NCAPG, NCBP1, NCBP2, NCKAP1, NCLN, NDUFA5, NDUFS3, NDUFS8, NEB, NES, NHERF1, NHP2, NIPBL, NIPSNAP1, NMD3, NME1, NME3, NOL6, NOLC1, NONO, NOP10, NOP56, NOP58, NPEPPS, NPLOC4, NPM1, NPM3, NQO1, NR2C2AP, NRDC, NSFL1C, NSUN2, NSUN5, NT5C2, NUCLEOLIN, NUDC, NUDT21, NUDT5, NUMA1, NUP107, NUP155, NUP160, NUP205, NUTF2, OGDH, OLA1, OSBP, OSTC, OTUB1, P3H1, P4HA1, P4HA2, P4HB, PA2G4, PABPC1, PABPC4, PABPN1, PACSIN2, PAF1, PAFAH1B2, PAFAH1B3, PAICS, PAIP1, PARK7, PARP1, PARVA, PC, PCBD1, PCBP1, PCBP2, PCNA, PDAP1, PDCD10, PDCD11, PDCD5, PDCD6IP, PDHB, PDIA3, PDIA4, PDIA6, PDLIM1, PDLIM5, PEBP1, PELO, PELP1, PEPD, PFAS, PFDN1, PFDN2, PFDN4, PFDN5, PFDN6, PFKM, PFN1, PFN2, PGAM1, PGD, PGK1, PGM1, PGRMC1, PHAX, PHB1, PHB2, PHF5A, PHF6, PHGDH, PHPT1, PIP4K2A, PIP4K2C, PIR, PKM, PLD1, PLD3, PLEC, PLIN3, PLOD1, PLOD2, PLOD3, PLPBP, PLS3, PM20D2, PMPCA, PMVK, POLR1A, POLR1B, POLR2A, POLR2B, POLR2C, POLR2D, POLR2E, POLR2H, POLRMT, PON2, POP1, POP5, POP7, POR, PPA1, PPA2, PPIA, PPIB, PPIG, PPIH, PPM1G, PPP1CA, PPP1R12A, PPP2R1A, PPP6C, PPP6R3, PRDX1, PRDX2, PRDX3, PRDX4, PRDX5, PRDX6, PRKAG1, PRKAR2A, PRKCI, PRKCSH, PRKDC, PRKRA, PRMT1, PROM1, PRPF19, PRPF4, PRPF40A, PRPF6, PRPF8, PRPS1, PRXL2A, PSAT1, PSIP1, PSMA1, PSMA2, PSMA3, PSMA4, PSMA5, PSMA6, PSMB1, PSMB2, PSMB3, PSMB4, PSMB5, PSMB6, PSMB7, PSMC1, PSMC2, PSMC3, PSMC4, PSMC5, PSMC6, PSMD1, PSMD10, PSMD11, PSMD12, PSMD13, PSMD2, PSMD3, PSMD5, PSMD6, PSMD7, PSMD8, PSME1, PSME2, PSME4, PSMF1, PSMG1, PSPC1, PSPH, PTBP1, PTCD3, PTGES3, PTGR1, PTMA, PTMS, PTRH2, PTRHD1, PUF60, PUS1, PYGB, PYM1, QKI, QPRT, QRSL1, RAB10, RAB21, RAB2A, RAB3GAP2, RAB5C, RAB7A, RAB8B, RACK1, RAD23B, RAD50, RALY, RAN, RANBP1, RANGAP1, RARS1, RBBP4, RBM10, RBM14, RBM25, RBM3, RBM39, RBM42, RBM45, RBMX, RBX1, RDX, REEP6, REXO2, RHOA, RHOC, RIDA, RNF213, RNH1, RO60, RPA3, RPL10A, RPL11, RPL12, RPL13, RPL14, RPL15, RPL17, RPL18, RPL18A, RPL19, RPL21, RPL22, RPL23, RPL23A, RPL24, RPL26L1, RPL27, RPL27A, RPL28, RPL29, RPL3, RPL30, RPL31, RPL32, RPL34, RPL35, RPL35A, RPL36, RPL36A, RPL36AL, RPL37A, RPL38, RPL4, RPL5, RPL6, RPL7, RPL7A, RPL8, RPL9, RPLP1, RPLP2, RPN1, RPN2, RPP14, RPP25L, RPP30, RPS11, RPS12, RPS13, RPS14, RPS15, RPS15A, RPS16, RPS18, RPS19, RPS2, RPS20, RPS21, RPS23, RPS24, RPS25, RPS27, RPS27L, RPS28, RPS29, RPS3, RPS3A, RPS4X, RPS5, RPS6, RPS6KA3, RPS7, RPS8, RPS9, RPSA, RRBP1, RRP1B, RRP7A, RRP9, RSU1, RTCA, RTCB, RTF1, RTN3, RTN4, RTRAF, RUVBL1, RUVBL2, RYR1, S100A11, S100A16, S100P, SAE1, SAP30BP, SAR1A, SARS2, SART3, SCARB2, SCFD1, SCP2, SCRN1, SDHA, SEC11A, SEC13, SEC23A, SEC23B, SEC24A, SEC24B, SEC24C, SEC24D, SEC31A, SEC61A1, SEC61B, SEC63, SEPSECS, SERBP1, SERPINB1, SERPINH1, SET, SF3A1, SF3B1, SF3B2, SF3B3, SF3B5, SF3B6, SFN, SFPQ, SH3BGRL3, SHMT2, SIN3A, SKIC8, SKP1, SLC1A5, SLC25A1, SLC25A11, SLC25A13, SLC25A24, SLC25A3, SLC25A5, SLC3A2, SLIRP, SLTM, SMARCA4, SMARCC1, SMC4, SMCHD1, SMIM20, SMS, SND1, SNRNP200, SNRNP70, SNRPA, SNRPA1, SNRPB2, SNRPC, SNRPD1, SNRPD2, SNRPD3, SNRPE, SNRPF, SNRPG, SNU13, SNX3, SOD1, SOD2, SON, SORD, SPATS2L, SPR, SPTAN1, SPTBN1, SPTBN2, SPTBN4, SQSTM1, SRM, SRP14, SRP19, SRP54, SRP68, SRP72, SRP9, SRPK1, SRPK2, SRPRB, SRRM2, SRRT, SRSF1, SRSF11, SRSF2, SRSF3, SRSF5, SRSF6, SRSF7, SRXN1, SSB, SSBP1, SSR1, SSR4, SSRP1, STAU1, STIP1, STK24, STMN1, STMN2, STOML2, STRAP, STRBP, STT3A, STT3B, SUB1, SUPT16H, SUPT4H1, SUPT5H, SUPT6H, SURF2, SURF4, SYNCRIP, TAF5, TAGLN2, TALDO1, TARDBP, TARS1, TBCA, TBCB, TCOF1, TCP1, TECR, TF, TFAM, TFG, THOC2, THUMPD1, THUMPD3, TIMM50, TJP2, TKT, TLN1, TLN2, TMA16, TMCO1, TMED10, TMED5, TMEM109, TMEM167A, TMEM33, TMEM43, TMOD3, TMX2, TNPO3, TOMM34, TOMM70, TOP1, TOP2A, TOP2B, TPD52L2, TPI1, TPM2, TPM3, TPM4, TPP1, TPP2, TPR, TPRG1L, TPT1, TRA2A, TRA2B, TRAP1, TRIM23, TRIM25, TRIM28, TRIM71, TRMT1, TRMT10C, TRMT11, TRMT112, TRMT1L, TRMT5, TRMT6, TRMT61A, TRNT1, TSN, TSPAN10, TSR1, TTN, TUBA1B, TUBA1C, TUBA4A, TUBB, TUBB3, TUBB4A, TUBB4B, TUBB6, TUBG1, TUFM, TWF1, TXN, TXNDC12, TXNDC17, TXNDC5, TXNL1, TXNRD1, U2AF2, U2SURP, UBA1, UBA2, UBA6, UBE2H, UBE2I, UBE2L3, UBE2O, UBR4, UBR5, UCHL1, UCHL3, UFM1, UGDH, UGGT1, UGP2, UNC45A, UPF1, UQCR10, UQCRB, UQCRC1, UQCRC2, USO1, USP10, USP14, USP15, USP39, USP5, USP9X, UTP3, UTRN, VAPA, VARS1, VAT1, VAV2, VCL, VCP, VDAC1, VDAC2, VIL1, VIM, VIRMA, VKORC1L1, VPS13C, VPS29, VPS35, WASHC4, WASHC5, WDR1, WDR18, XPO1, XPO5, XPOT, XRCC5, XRCC6, XRN2, XTBD1, YARS1, YBX1, YBX3, YTHDF1, YWHAB, YWHAE, YWHAG, YWHAH, YWHAQ, YWHAZ, ZC3H15, ZC3H18, ZC3HAV1, ZMPSTE24, ZNF326, ZNF593, ZRANB2
Column: supp_064006.117_Supplemental_Table_S1.xlsx-Compiled_DENV2_and_4-Gene_names
Caption: Supplemental Material

Genes (1193): A1CF, AARS1, ABCD3, ABCE1, ABCF1, ACACA, ACADVL, ACAT1, ACAT2, ACIN1, ACLY, ACOT13, ACP1, ACSL3, ACSL4, ACTB, ACTBL2, ACTG1, ACTN1, ACTN4, ACTR2, ACTR3, ADAR, ADH5, ADRM1, AFP, AGL, AHCY, AHNAK, AHSA1, AIDA, AIFM1, AIMP1, AIMP2, AIP, AKR1B10, AKR1B15, AKR1C1, AKR1C2, ALDH18A1, ALDH1A1, ALDH2, ALDH3A2, ALDOA, ALDOC, ALYREF, ANP32A, ANP32B, ANP32E, ANXA1, ANXA3, ANXA5, AP1B1, AP1G1, AP1M1, AP3B1, AP3D1, AP3M1, AP3S1, APEH, APEX1, APMAP, APOB, APRT, ARCN1, ARF4, ARHGAP5, ARHGDIA, ARL1, ARPC1B, ARPC2, ARPC3, ARPC5L, ASCC2, ASCC3, ASNS, ASPH, ATIC, ATL3, ATP1A1, ATP1B1, ATP1B3, ATP2A2, ATP2B1, ATP5F1A, ATP5F1B, ATP5F1C, ATP5F1D, ATP5ME, ATP5MG, ATP5MK, ATP5PB, ATP5PD, ATP5PO, ATP6V1A, ATXN2L, B2M, BAG2, BAG6, BCAP31, BCCIP, BCLAF1, BPNT1, BRD2, BRD4, BSG, BTF3, BTF3L4, BUB3, BYSL, C19orf53, C1QBP, C8orf33, CA2, CACYBP, CAD, CALD1, CALR, CALU, CAND1, CANX, CAP1, CAPN1, CAPRIN1, CAPZA1, CAPZB, CARHSP1, CCAR2, CCDC124, CCDC86, CCS, CCT2, CCT3, CCT4, CCT5, CCT6A, CCT7, CCT8, CDC37, CDC42, CDC5L, CDC73, CFL1, CHCHD1, CHD1, CHLSN, CHMP4B, CIRBP, CKAP4, CKAP5, CKB, CKS1B, CLIC1, CLTC, CLUH, CMAS, CMC1, CMPK1, CNBP, CNN2, CNN3, CNOT1, CNPY2, COA3, COLGALT1, COPA, COPB1, COPB2, COPE, COPG1, COPS2, COPS3, COPS5, COPS8, COPZ1, CORO1B, CORO1C, COX4I1, COX5A, COX5B, COX6B1, COXFA4, CPD, CPNE1, CPSF1, CPSF2, CPSF6, CRTAP, CRYZ, CS, CSDE1, CSE1L, CSNK2A2, CSTB, CTCF, CTNNA1, CTPS1, CTR9, CTSC, CTSD, CTTN, CUTA, CWC22, CWC27, CYB5A, CYB5B, CYCS, CYFIP1, DAD1, DAP3, DARS1, DAZAP1, DBI, DBN1, DCAF1, DCAF16, DCTN1, DCTN2, DDB1, DDOST, DDX1, DDX17, DDX18, DDX21, DDX23, DDX39B, DDX47, DDX5, DDX6, DEK, DHCR7, DHX15, DHX29, DHX30, DHX36, DHX9, DIAPH1, DICER1, DKC1, DLAT, DLD, DLST, DNAJA1, DNAJA2, DNAJB1, DNAJB11, DNAJC13, DNAJC21, DNM1L, DNM2, DPP3, DPYSL2, DRG1, DSTN, DUSP12, DYNC1H1, DYNC1I2, DYNC1LI1, DYNLL1, DYNLL2, DYNLT1, EBP, ECH1, ECHS1, EDC3, EDC4, EEA1, EEF1B2, EEF1D, EEF1G, EEF2, EEFSEC, EFTUD2, EIF2A, EIF2AK2, EIF2B1, EIF2S1, EIF2S2, EIF3A, EIF3B, EIF3D, EIF3E, EIF3F, EIF3G, EIF3I, EIF3J, EIF3K, EIF3L, EIF3M, EIF4A3, EIF4G1, EIF4G2, EIF4H, EIF5A, EIF5B, EIF6, ELAC2, ELAVL1, ELOB, ELOC, ELP1, ENO1, EPB41L2, EPB41L3, EPRS1, ERH, ERP29, ERP44, ESF1, ESYT1, ETF1, ETFA, ETFB, EXOSC10, EXOSC2, EXOSC4, EXOSC5, EXOSC6, EXOSC7, EXOSC8, EXOSC9, EZR, FABP1, FABP5, FAM162A, FARSB, FASN, FAU, FBL, FBXO2, FDPS, FEN1, FH, FKBP11, FKBP1A, FKBP3, FKBP4, FLII, FLNA, FLNB, FLNC, FTH1, FTL, FUBP1, G3BP1, G3BP2, G6PD, GANAB, GAPDH, GAR1, GART, GATC, GCLC, GCLM, GCN1, GDI2, GEMIN5, GFPT1, GLG1, GLRX, GLRX3, GLRX5, GMPS, GNL1, GOLGA4, GOLGB1, GOLIM4, GOT1, GOT2, GPI, GPS1, GRWD1, GSR, GSTO1, GSTP1, GTF2I, GTF3C4, GTPBP1, GTPBP4, H1-1, H1-5, H4C1, HACD3, HADHA, HADHB, HARS1, HARS2, HBS1L, HDAC1, HDAC2, HDAC6, HDGF, HDGFL2, HDLBP, HEXIM1, HGD, HIGD1A, HINT1, HINT2, HMGA1, HMGA2, HMGB2, HMGCS1, HMGN4, HNRNPA0, HNRNPA2B1, HNRNPA3, HNRNPAB, HNRNPD, HNRNPDL, HNRNPF, HNRNPH3, HNRNPK, HNRNPL, HNRNPM, HNRNPU, HNRNPUL1, HSD17B10, HSD17B11, HSD17B12, HSD17B4, HSP90AA1, HSP90AB1, HSP90B1, HSPA4, HSPA4L, HSPA5, HSPA8, HSPA9, HSPB1, HSPD1, HSPE1, HSPH1, HTATSF1, HUWE1, HYOU1, IARS1, IARS2, ICAM1, IDE, IDH1, IDH2, IDI1, IGF2BP1, IGF2BP2, IGF2BP3, IGF2R, ILF2, ILF3, IMMT, IMP3, IMPDH1, IMPDH2, IPO5, IPO7, IQGAP1, ITGB1, IWS1, JMJD6, KANK1, KARS1, KATNAL2, KDM1A, KHDRBS1, KHSRP, KIF14, KIF21A, KIF5B, KPNA2, KPNA3, KPNA4, KPNB1, KRT1, KRT10, KRT14, KRT18, KRT19, KRT2, KRT8, KRT9, KTN1, LAMP1, LAP3, LARP1, LARP4, LARP7, LARS1, LASP1, LDHA, LDHB, LEO1, LGALS1, LIMS1, LIN28B, LMAN1, LMNA, LMNB1, LMNB2, LONP1, LRPPRC, LRRC47, LRRC59, LRRFIP1, LSM2, LSM4, LSM6, LSS, LTV1, LYAR, MACF1, MAGEB1, MAGEB2, MAGED2, MANF, MAP1A, MAP1B, MAP4, MAPK1, MAPRE1, MARCKS, MAT2A, MATR3, MCM2, MCM3, MCM4, MCM5, MCM6, MCM7, MCTS1, MDH1, MDH2, MDK, ME1, ME2, MED23, METAP1, MGST1, MIF, MIX23, MKRN2, MOV10, MPHOSPH10, MRPL11, MRPL13, MRPL14, MRPL15, MRPL16, MRPL17, MRPL18, MRPL19, MRPL20, MRPL22, MRPL23, MRPL27, MRPL28, MRPL3, MRPL30, MRPL32, MRPL33, MRPL34, MRPL37, MRPL38, MRPL39, MRPL4, MRPL40, MRPL41, MRPL43, MRPL44, MRPL45, MRPL46, MRPL47, MRPL48, MRPL49, MRPL53, MRPL54, MRPL55, MRPL57, MRPS10, MRPS11, MRPS14, MRPS16, MRPS17, MRPS18B, MRPS21, MRPS22, MRPS23, MRPS24, MRPS25, MRPS27, MRPS30, MRPS34, MRPS35, MRPS6, MRPS9, MRTO4, MSH6, MSMO1, MSN, MT-CO2, MTA2, MTHFD1, MTPN, MTREX, MTTP, MYBBP1A, MYCBP2, MYDGF, MYH10, MYH9, MYL6, MYO18A, NAA15, NAA38, NAA50, NACA, NAF1, NAMPT, NAP1L1, NAP1L4, NARS1, NARS2, NCAPD2, NCBP1, NCKAP1, NDUFA5, NES, NHERF1, NHP2, NIPSNAP1, NKRF, NME1, NOL6, NOLC1, NONO, NOP56, NOP58, NPEPPS, NPLOC4, NPM1, NPM3, NQO1, NRBP1, NRDC, NSFL1C, NSUN2, NSUN5, NUCLEOLIN, NUDC, NUDT21, NUDT5, NUMA1, NUP155, NUP160, NUTF2, OAT, OLA1, OSBP, OSBPL8, OSTC, OTUB1, P4HA1, P4HB, PA2G4, PABPC4, PABPN1, PACSIN2, PAF1, PAFAH1B2, PAICS, PAIP1, PARK7, PARP1, PBRM1, PC, PCBD1, PCBP1, PCBP2, PCNA, PDAP1, PDCD11, PDCD2L, PDCD5, PDCD6IP, PDE12, PDHB, PDIA3, PDIA4, PDIA6, PDLIM1, PEBP1, PELO, PELP1, PEPD, PES1, PFAS, PFDN2, PFDN5, PFKL, PFKM, PFN1, PFN2, PGAM1, PGD, PGK1, PGM1, PGM3, PHAX, PHB1, PHB2, PHF5A, PHF6, PHGDH, PHPT1, PIP4K2A, PIP4K2C, PIR, PKM, PLIN3, PLOD2, PLOD3, PLPBP, PLS3, PM20D2, PNN, POLR1A, POLR1B, POLR1C, POLR1D, POLR1E, POLR2A, POLR2B, POLR2E, POLR2H, POLR2L, POP1, POR, PPA1, PPIA, PPIB, PPIH, PPM1G, PPP1CA, PPP1CC, PPP2R1A, PPP2R2A, PPP6C, PPP6R3, PRDX1, PRDX2, PRDX3, PRDX4, PRDX5, PRDX6, PRKCI, PRKCSH, PRKDC, PRKRA, PRMT1, PRMT5, PRPF19, PRPF3, PRPF4, PRPF40A, PRPF6, PRPF8, PSAP, PSAT1, PSMA1, PSMA2, PSMA3, PSMA4, PSMA5, PSMA6, PSMB1, PSMB2, PSMB3, PSMB4, PSMB5, PSMB6, PSMB7, PSMC1, PSMC2, PSMC3, PSMC4, PSMC5, PSMC6, PSMD1, PSMD10, PSMD11, PSMD12, PSMD13, PSMD2, PSMD3, PSMD5, PSMD6, PSMD7, PSMD8, PSME1, PSME4, PSPC1, PSPH, PTBP1, PTCD3, PTGES3, PTGR1, PTMS, PTRH2, PUF60, PUS1, PUS7, PYGB, PYM1, QPRT, RAB18, RAB2A, RAB3GAP2, RAB7A, RACK1, RAD23B, RAD50, RALY, RAN, RANBP1, RANGAP1, RARS1, RBBP4, RBBP5, RBIS, RBM14, RBM25, RBM3, RBM39, RBM42, RBX1, RDX, REEP6, RFC3, RHOC, RIDA, RNH1, RO60, ROCK1, RPL10A, RPL11, RPL12, RPL13, RPL14, RPL15, RPL17, RPL18, RPL18A, RPL19, RPL21, RPL22, RPL23, RPL23A, RPL24, RPL26L1, RPL27, RPL27A, RPL28, RPL29, RPL3, RPL30, RPL31, RPL32, RPL34, RPL35, RPL35A, RPL36, RPL36A, RPL37A, RPL38, RPL4, RPL5, RPL6, RPL7, RPL7A, RPL8, RPL9, RPLP1, RPLP2, RPN1, RPN2, RPP14, RPP30, RPS10, RPS11, RPS12, RPS13, RPS14, RPS15, RPS15A, RPS16, RPS18, RPS19, RPS2, RPS20, RPS21, RPS23, RPS24, RPS25, RPS27, RPS27L, RPS28, RPS29, RPS3, RPS3A, RPS4X, RPS5, RPS6, RPS6KA3, RPS7, RPS8, RPS9, RPSA, RRBP1, RRP12, RRP1B, RRP9, RTCA, RTCB, RTF1, RTN3, RTN4, RTRAF, RUVBL1, RUVBL2, S100A11, S100A13, S100A16, S100A6, S100P, SAP30BP, SARS2, SART3, SCFD1, SCFD2, SCP2, SCRN1, SDHA, SEC11A, SEC13, SEC23A, SEC23B, SEC24A, SEC24C, SEC24D, SEC31A, SEC61B, SEC63, SEPSECS, SERBP1, SERF2, SERPINH1, SET, SETD7, SF3A3, SF3B1, SF3B2, SF3B3, SF3B4, SF3B5, SF3B6, SFPQ, SH3BGRL3, SHMT2, SIN3A, SKIC3, SKIC8, SKP1, SLC1A5, SLC25A11, SLC25A13, SLC25A3, SLC25A5, SLC3A2, SLIRP, SLTM, SMARCA1, SMARCA4, SMARCA5, SMARCC1, SMC1A, SMC2, SMC3, SMC4, SMS, SND1, SNRNP200, SNRNP70, SNRPA, SNRPA1, SNRPB2, SNRPC, SNRPD1, SNRPD2, SNRPD3, SNRPE, SNRPF, SNRPG, SNU13, SNX3, SOD1, SON, SPATS2L, SPOUT1, SPTAN1, SPTBN1, SPTBN2, SQSTM1, SRP14, SRP19, SRP54, SRP68, SRP72, SRP9, SRPK2, SRRM2, SRRT, SRSF1, SRSF11, SRSF2, SRSF3, SRSF5, SRSF6, SRSF7, SRSF9, SRXN1, SSB, SSBP1, SSR4, SSRP1, STAU1, STIP1, STMN1, STRAP, STRBP, STT3A, SUB1, SUPT16H, SUPT4H1, SUPT5H, SUPT6H, SURF2, SURF4, SYNCRIP, TAGLN2, TALDO1, TARBP2, TARDBP, TARS1, TBCA, TCAF1, TCERG1, TCOF1, TCP1, TECR, TFAM, TFG, THUMPD1, THUMPD3, TIAL1, TIMM13, TIMM50, TIMM9, TJP2, TKT, TLN1, TMA16, TMA7, TMCO1, TMED10, TMED5, TMEM109, TMX1, TNIK, TNPO3, TOMM70, TOP1, TOP2A, TOP2B, TPI1, TPM2, TPM3, TPM4, TPP2, TPR, TPT1, TRA2B, TRAP1, TRIM28, TRIM4, TRIM71, TRMT1, TRMT10C, TRMT11, TRMT112, TRMT5, TRMT6, TRNT1, TSN, TSPAN10, TSR1, TTN, TUBA1B, TUBA1C, TUBA4A, TUBB, TUBB3, TUBB4A, TUBB4B, TUBB6, TUFM, TXN, TXNDC17, TXNDC5, TXNL1, TXNRD1, U2AF2, U2SURP, UBA1, UBA2, UBE2H, UBE2I, UBE2K, UBE2L3, UBE2O, UBL5, UBQLN1, UBR4, UBR5, UCHL1, UCHL3, UGDH, UGGT1, UPF1, UQCR10, UQCRB, UQCRC1, UQCRC2, UQCRH, UQCRQ, USO1, USP10, USP39, USP5, USP7, USP9X, UTRN, VAPA, VARS1, VCL, VCP, VDAC1, VDAC2, VIL1, VIM, VPS29, VPS35, WASHC4, WASHC5, WDR1, WDR18, WDR43, WDR77, WRN, XPO1, XPOT, XRCC5, XRCC6, XRN2, YARS1, YBX1, YBX3, YPEL5, YWHAB, YWHAE, YWHAG, YWHAH, YWHAQ, YWHAZ, ZC3H18, ZC3HAV1, ZFR, ZNF326, ZNF346, ZNF593, ZNF622, ZNF787, ZNRD2, ZRANB2, ZW10
Column: supp_064006.117_Supplemental_Table_S1.xlsx-DENV1_and_3_Rep_1-Gene_names
Caption: Supplemental Material

Paper: PMC5959249 (part 1 of 2)
